Source: Rummagene, which extracts columns of genes from supplementary tables. Genes are given as human symbols even where the study used another organism, and not in the table's order.

Genes (7): TWIST1, SNAI2, SNAI1, PHF2, PRKACB, ZEB1, PRKACA
Column: v1.xml--Name

Paper: PMC5131720
